Paper: PMC4534116 (part 1 of 2)
Gene lists read by software from the paper's tables and supplementary files (Rummagene). Names were converted to human gene symbols, whatever the organism studied; row order is not kept.

Column: 13058_2015_616_MOESM3_ESM.pdf-3-ADAM17
Genes (38): CREBBP, CTNNA3, ATF1, BRAF, CDH3, AP1S2, CAV2, AP1M2, CDH1, CTNNA2, BCL2L1, AREG, CARM1, AP1G1, BTC, COL7A1, CSN2, CAV1, COL4A1, AP1B1, BCL2, ARAF, ATF2, CD44, AKT3, CCND1, AP1S1, COL4A4, AP1S3, COL4A5, COL4A2, CAV3, AKT2, AP1M1, COL4A3, AKT1, CTNNA1, BMP7

Column: 13058_2015_616_MOESM3_ESM.pdf-3-CTNNAL1
Genes (40): E2F2, DDX5, ESRRA, CTNND2, HDAC4, EMILIN2, ESRRG, GRB2, ESR2, HSP90AB1, HSPB1, EMILIN1, GPER1, GSK3B, CTNND1, FGFR1, GJB1, FOS, EMILIN3, EGF, HSPB3, CTNNBIP1, IGF1, EBAG9, HSP90AA1, FGFR3, FGFR2, HBEGF, ELK1, EP300, HSPD1, ACKR5, ESR1, EREG, FGFR4, EGFR, FGF10, HSPB2, ESRRB, E2F1

Column: 13058_2015_616_MOESM3_ESM.pdf-3-IKBKB
Genes (40): MMP10, KRAS, MMP7, MMP17, CREBBP, MMP13, MMP3, MMP19, MMP25, MAPK8, MMP20, MMP11, IKBKG, MAPK1, JUN, MMP1, MED1, MMP8, MAPK3, LDLR, MMP26, MMP14, IL6, LAMA5, MAPK12, MAPK9, MMP28, MMP24, MAPK7, IKBKE, ITGA2, MAPK14, MAPK10, MMP27, MAPK11, MMP21, MMP15, MMP2, MMP16, MMP12

Column: 13058_2015_616_MOESM3_ESM.pdf-3-MMP9
Genes (39): PIK3C2B, PIK3C2G, PIK3CA, NFYA, NEDD8, NOS2, NR0B2, OCLN, NFYB, PIK3C2A, NFYC, NFKB2, PELP1, NOS1, NRIP1, PIK3R1, MYBBP1A, NCOA2, NCOA1, PIK3R5, NFKB1, NCOA3, PIK3R2, PLCB1, NOS3, PIK3CD, NRAS, PIK3R4, NCOR1, PIK3R6, NCOR2, PLCB3, NFKBIA, PIK3CG, MTA3, PIK3C3, PLCB2, PIK3R3, PIK3CB

Column: 13058_2015_616_MOESM3_ESM.pdf-3-PLCB4
Genes (40): PRL, PLCG1, PLCH1, RELB, PLCH2, PRKCD, PRKACG, PRKCH, PLCD1, PRKCA, RAF1, REL, SERPINB7, PLCG2, PLCXD2, PRKCZ, SAFB2, PRKCE, SERPINB6, RELA, RARG, PRKCG, PRKACA, SAFB, RARB, PLCXD3, PLCXD1, SAP30, PRMT1, CREBBP, PLCZ1, SERPINB5, PRKCB, PLCE1, PRKCI, PRKCQ, RARA, PLCD4, PRKACB, PLCD3

Column: 13058_2015_616_MOESM3_ESM.pdf-3-SHC1
Genes (39): SNAI1, SMARCD1, SMARCE1, SHC4, STRIP2, STAT5A, UCP3, TWIST2, SMARCA5, SMARCC2, TRAP, SRC, SMARCAL1, SNRK, SHC3, TGFA, SP1, SMARCD3, STRN4, STRN, SMARCA4, UCP2, STAT3, SHC2, STAT5B, SMARCA1, SNAI3, TWIST1, SMARCB1, UCP1, TGFB1, SMARCA2, TIMP2, STAT1, STRIP1, SMARCD2, SNAI2, SMARCC1, STRN3

Column: 13058_2015_616_MOESM2_ESM.xlsx-B_MDA231cellsVtumors-MDA231cells
Genes (1107): ATP9A, RFC2, KPNB1, TMEM248, TOR3A, TIPARP, TNFRSF6B, LDLRAP1, OXTR, GPRC5C, SCARF2, SLIT2, CLIC5, FLNB, GPR55, PRCC, CS, SLC7A11, SLC17A9, BOP1, DAPK2, TINAGL1, EPHA5, TWSG1, ROR1, TRRAP, ADAMTSL2, SLBP, FLNA, NUP205, PCBP3, IER5, PHLPP2, ARHGEF16, RBBP7, LARS2, GALNT18, ADAM28, MYL9, AGPAT3, PLSCR4, FZD7, APCS, EEF2KMT, SCML1, RBM28, LPAR1, ZBTB24, MAP3K8, TRMT61A, MDC1, MDH2, ADAM9, SLCO3A1, SLFN12L, ACTBL2, SDE2, ODR4, PLAAT4, EIF4G1, PRRG1, NOL6, CLIC6, TKT, CD55, SRXN1, DDX21, HTRA3, IFNAR2, OGFRL1, ARSI, MOV10, UCK2, URGCP, HS3ST1, CRCP, GSTM3, DDR1, SCARB1, SLC22A5, PPFIA1, MISP, GFM1, PLEKHS1, HNRNPD, CCNF, HTRA1, STOM, FAM107B, LYN, TAP1, C1QTNF2, RAPH1, ZMYND19, TNS4, TGFBR3, DHX37, GDF5, SBNO2, MTCL1, SMG5, ABCD1, PHKA2, PLEKHG4B, ACKR3, THBS1, CENPV, CXorf38, ALDH3A1, SURF4, CGNL1, MFHAS1, TMC5, SKA2, AHRR, GOLGA3, CYP1B1, LOXL2, APOL2, TNFRSF1B, AQP5, FOXF2, LARP4, FAT4, EIF2S3, DNAJC11, PARD6B, LTBP3, PBX1, SIRAL2, CLU, TXNRD3, LYPD6, ELOVL7, MAP2K3, GRWD1, ATP13A3, SPON2, GATA6, PADI1, OTUB2, RAPGEF1, ZNF326, TMEM192, PUDP, AACS, NOC2L, SPINT1, DIPK1B, HIP1, APOO, SMPD4, MORC4, PTGES, DERL3, POMK, KCNC3, EMC1, MTSS2, MAEL, CXCL16, PRSS22, PALM, IFNLR1, ANAPC15, PLEKHJ1, THOP1, ANKRD13C, DHX33, SHROOM3, GLB1L2, RRP12, CHAF1A, SLC25A21, FNBP1, KRIT1, URB2, HLA-DOA, CLDN2, SH2D5, FBLN7, BTG2, CD302, SH2D4A, COBL, CCT3, TMEM177, PDE7B, CX3CL1, GPC1, MTMR1, ALOX5, ERV3-1, XRCC2, RRS1, HLA-DPA1, CTTN, FST, PAK2, ZNF800, BCAS4, BBS5, FAM222A, DAZAP1, EPHX2, AKR1B10, SCARA3, SLC4A4, CASK, MTMR12, MMP17, IDH2, PKDCC, STIM1, KCNE1, FEM1A, CDH4, TXNDC11, SF3A2, YY2, GNG2, HLA-DMA, MMP16, TMPRSS2, GBP1, DDI2, SPINK4, TBC1D14, MB, GLIS3, ZNF672, SFT2D2, GNAO1, S100A6, LHX4, ATP2B4, PDHA1, MBTPS2, HNRNPAB, FAM171A1, GALNT12, EML1, CA5B, MINDY2, KAZN, NEK6, TAB3, S100A2, LIMA1, DUSP2, SRPK3, LUC7L2, PPME1, LRRC8E, DDX31, IMP4, DTL, PIK3C2B, CMTM4, SHB, SP6, LARP1B, EGF, SMAD3, KIAA0930, DUSP12, MOB4, ZNF346, FAM20B, TMEM184A, BRI3BP, SPEN, FAM167A, TYW1, DOT1L, SYT2, TRIM25, CCNK, ABCA2, POMZP3, PON2, ANOS1, CPE, SLC6A9, SAFB, ELFN2, NSUN2, RRBP1, GON4L, PRICKLE1, NUCKS1, KBTBD11, ABCB10, ADAMTS14, EHD1, ABHD11, RAB11FIP1, SLC25A24, COPA, CCDC86, SLC7A2, LPCAT1, CCN1, CALU, POP1, LBR, MARCHF3, GTF2I, TUB, LPAR2, RSAD2, UCHL5, AP3D1, SHANK2, ABCG1, CSGALNACT1, CREB3L2, SCNN1A, PMPCA, CERS2, ABHD17C, CTPS1, ITM2C, TASOR2, MED14, AHCTF1, DOCK5, PTK2B, SLC7A5, AGRN, PLK2, WWC2, RIN1, ACTG1, CLDN23, ALG11, PFKP, NOMO2, GMEB1, SLC25A33, CERS4, ADORA2B, TCF7, SMG7, FCMR, CDC42BPA, GRIK4, TCAF1, ATP11A, TOP1, ADAMTS15, IKBKG, ZNF714, MCM3, CPA4, TMEM200B, DENND1A, EXOSC2, PLB1, ZNF518B, IL22RA1, ALS2, EVL, EARS2, ABCC1, LRRC59, LPGAT1, MRTO4, CEMIP, C9orf152, RCC1L, ALDH1B1, MGAT5, ACO1, SYAP1, USP9X, DLG1, PHKB, ABCG2, SH2D3A, TCOF1, PITRM1, CPD, GALNT2, WDR77, POLR1A, TNIK, ADAMTSL4, EEF2, SRRT, TAF5L, RAB3IL1, MKI67, BMP2K, ACOT9, MYOF, SMC1A, JAG2, ARSD, CTSD, VSTM5, GXYLT1, ADGRG6, MAOB, ACTR3C, SLC30A1, GEMIN5, CYP2S1, MAP3K14, NFIC, EGFR, ATP8B1, TBL2, DDX18, HIPK2, DMBT1, POLR1G, PIR, SPOCD1, ENAH, SLC12A7, C11orf86, ZFPM1, CLMN, NOCT, COPZ2, ZNF175, LPL, WNT3, EPRS1, RNF43, SECTM1, SARDH, FUS, MYDGF, ARHGEF10, MVB12B, FUCA1, COG2, G6PD, B3GALNT2, EXT1, TNK1, AFAP1L2, ZNF551, GATA2, INTS7, INHBB, BORCS8, DMTN, ASIC1, ZNF273, NENF, YY1AP1, POLR2A, GAL, NMT2, CPEB2, VWA2, NOP2, ZNF114, ZNF721, CNN2, PTGFRN, CGAS, UHMK1, PMM2, TBCE, ZNF703, ASPHD1, BUD31, LHX6, CHST15, ALDH18A1, TMEM201, TGFB2, NAF1, TGM5, SERPINB9, POLR3C, CLIC3, SERPINA1, HPCAL1, FUBP1, UXS1, ABCC3, SRRM2, COL18A1, EPB41L1, BMP8B, ADAM10, PRPS2, MID1, KRT80, TBC1D4, CTNNA1, POLR3D, PLEKHA7, DLC1, ARHGEF26, MBP, ANKRD16, LGALS12, ZMIZ1, RABL6, SAFB2, TSR1, SSB, ADGRA3, PODXL2, TSPAN33, CFAP184, PBX4, ANKRD1, PTPRJ, PTGR1, ABLIM1, SRM, IL18BP, COL5A1, TP53I11, EVC2, GEMIN4, PTPRF, ZNF727, NOM1, LIFR, HLA-DPB1, DHRS3, MYH9, XYLB, E2F1, CYP1A1, LRP5, SYNJ2, KRT7, SGMS2, SLC35B4, STRADB, RAP1GAP, ADAM12, RBL1, SPECC1, GAS7, TUBGCP4, TFAP2C, RARRES2, GLI2, IGFBPL1, GNA11, KAT6A, KREMEN1, RIMS2, ASH1L, HGSNAT, PRRC2C, GASK1B, ARF1, TYMS, LYNX1, SCML2, PITPNM3, SCARA5, KLHL29, SYDE2, ZNF37A, BAZ1B, P2RX6, POM121C, MUSK, MAPRE3, CHAF1B, CLCC1, MAOA, SLC7A1, TSPAN2, SSH1, LONRF2, IL36R, SORCS2, SNX22, TATDN2, CLUH, NFX1, CD83, EXOSC9, FLVCR1, RSBN1L, MYBBP1A, PLAAT5, HNF1B, DHX15, SNX8, CYREN, THEM5, PORCN, CUL1, HLA-F, LRRC61, EFEMP1, TAF4, DNAH2, TUFT1, VWA1, CCSAP, LHFPL2, POLR2D, S100A5, DBF4, PXK, PHTF2, CTNNAL1, LZTS1, WWC1, ERCC2, EGFL7, DEGS1, PKP4, CRISPLD2, PPFIBP2, SCNM1, FPR1, NUCLEOLIN, SERINC2, NCLN, ZNF275, PRKAG2, DKK1, GJB3, RIF1, HCCS, PSMD12, EPHX1, TXLNG, LETM1, KLHL22, RRM2, ASS1, RBPMS, TCTA, E2F2, TGM2, TRIM16, LRRC15, RASD2, EZH2, MTFMT, FASN, LHFPL4, TYRO3, TANC1, FOLR1, GPD2, PTBP1, SLC5A10, JMJD4, PDE12, SH3GL1, KRT8, COL4A5, PAXIP1, GYG2, BCL2L11, FLG, AMOTL2, TSPAN8, ANXA10, POGK, LRRK1, ATOH8, PHLDA3, ERVMER34-1, UGCG, VAV2, GAREM2, COBLL1, EPAS1, TRIM29, PLPP3, TADA2B, ID3, GABPB2, PDIA4, STS, TNFRSF10A, ARHGAP11A, SLC25A22, CLN6, SLC25A25, BMP1, LGALS9, ANKRD33B, RAB17, EYA4, DNAJC6, ADGRF1, NKX3-1, KIAA1549, PA2G4, SAMD4A, PLXNB2, EIF5A2, LRP3, TNFRSF21, SRRM3, RHOD, FBXO2, SOWAHB, HLA-B, TUBB2A, MMP24, ASB2, GOLM1, ADAR, CREB3L1, ITIH4, DDAH1, SPIDR, CABLES1, NFKB2, ZBTB18, PUM3, AIFM2, POM121, RIN3, HNRNPU, ZNRF3, OSMR, CDC6, CPOX, BANK1, PFKFB2, LYST, PDE9A, EIF1AX, ATP1B1, RPTOR, C4BPB, RMI1, PLEKHA2, TENT5B, TPRA1, ESRP2, TGFA, NOMO3, BAMBI, FH, LRRC58, BDNF, PNPLA3, KIAA0232, WWC3, MEST, OAT, MAPKAPK2, ABCF2, COTL1, COQ7, TMEM37, CALCR, PPL, TRIM24, CREG1, ANKRD7, MAL2, HSPG2, SFXN1, PIGS, SACK1G, HSPA12A, FOSL1, IDH3A, BATF3, ACSL1, CNGA1, PANX2, SLFN13, NQO1, GPATCH4, WDR1, LITAF, IRF5, ASPNAT, MRM1, ORC1, CAPN2, MUC1, BAIAP2L1, TNRC6C, TMPPE, DENND2D, SURF6, PHLDB2, EEF1A2, TFRC, PCGF5, IARS2, IL6R, PGAM5, DDX51, NCS1, MATN2, TXNRD1, VCP, ARHGEF25, ID1, HASPIN, FAM241B, HIF1A, FBXO44, EVI5, SOAT1, PUS7, PRAG1, PTPRM, ADCY9, OTULINL, NGF, CD22, ARHGEF10L, CDC25A, TRIO, TMEM9, TGFBRAP1, VKORC1L1, SLC20A2, MIA2, PIGX, S100A11, SUSD2, SH3RF1, KITLG, LMTK2, LCOR, HDLBP, SYT12, RNF144A, RHOV, WDR76, SLC12A4, NUP188, FBXO6, LMNA, ITGAV, ZNF431, SEMA5A, C11orf24, EFNB2, GRIK2, TTLL11, PRKX, ZNF107, JPH2, COL12A1, NBPF10, FARP2, PDXDC1, LIG3, QSOX1, SDK1, SF1, WNT7B, RPS6KA3, STIP1, STMN3, ADCY3, CD74, IRX5, EDN2, GCNT1, KRT18, BCOR, PPAT, SLC47A1, S100A10, TBC1D30, CEP250, FBXW10B, SFSWAP, MFSD2A, TRAPPC2, PARP1, PTCD1, VIPR1, NXN, NOTCH2, FLNC, MGMT, CDK15, LOXL4, ADRB2, ZFX, MFNG, HENMT1, SGTA, NEXN, CELSR2, P4HA2, ELF4, ZNF124, C6orf132, GJA3, TYW1B, IL1R1, FAM20C, RASGRP3, MYO18A, ARHGEF11, BOD1L1, MYO1B, DCAF6, PDAP1, ELF3, GTF3C4, POLE, F3, POR, GBP3, NOS1AP, SLC26A1, ZBTB7C, CMKLR1, KDM6A, SEMA3B, PAK6, ABL2, ZSCAN25, LACC1, ELAPOR1, UCP2, LONP1, AKR1B1, PAQR5, HLA-DRB5, SCMH1, DNAJC2, LTV1, PGCKA1, MELTF, PSPC1, ULK2, CMPK2, KLC3, ABHD12, VSTM4, RBM47, FOSL2, IGSF3, UBIAD1, AJUBA, CDK6, NT5C2, ALPP, MYO5B, HSPD1, RASD1, ZNF398, EIF3B, SLC34A3, HES4, VSIR, SLC37A1, MUC4, CLCN4, TIMP4, B4GALT1, ARNT2, IL17RA, SDC2, SEC24A, YJU2, TBL1X, AP1S3, COCH, SLC1A7, MID2, ROPN1L, GPRC5A, MCM7, CTSH, VTN, PLEKHG4, C7orf57, CLCF1, AQP1, VDR, COLEC12, F2RL1, PVR, NOP14, TLR5, VSTM2L, GKN2, ME1, SLC3A2, PLAC9, BMPER, RNPEP, SUSD3, RANBP3, PRKCZ, TRAF2, MMP24OS, ZNF430, PLEKHG6, GPRIN2, ANXA8L1, NIPAL1, AQP3, ELOA, ZNF92, MPP1, NUP155, SFMBT1, OSGIN1, IBA57, SMS, NRG1, CASZ1, SHH, E2F8, KLF15, SHISA2, RHOBTB3, LRP8, ZRSR2, GCLM, NAA15, TRIM56, JCAD, RNF207, MPZL1, SLC12A8, SLC1A5, LSR, ZNF334, AEN, CST7, HSPB8, PLD6, UBAP2L, NTF3, VCL, CPNE7, SIMC1, TFCP2L1, POLA1, PLXNA1, CDK12, MIDN, TBX1, PLAT, SACK1H, CRABP2, PPRC1, DIP2B, PEA15, CHD7, SLC6A6, MSTO1, MFSD6, PPIG, BAHCC1, TOMM40, ZC3H18, RRP15, ALS2CL, HDGF, GSR, IPO9, YWHAG, CIITA, ANXA5, EFHD2, PTPRS, IL1RN, MCM6, TTF2, SCG2, CYP24A1, SLC41A1, LLGL2, UBE2J2, QSOX2, HS6ST1, AFAP1, RCN1, TDRP, MYBL2, PCDH7, ARFGEF3, SELENOS, KLHL15, NYAP2, P3H2, SND1, CCDC3, DDX3X, PTGS1, CCDC190, SLAMF7, LPCAT3, GABRE, ECHDC3, BCL3, UHRF1, UBE3C

Column: 13058_2015_616_MOESM2_ESM.xlsx-B_MDA231cellsVtumors-MDA231tumors
Genes (1581): CEP83, RASEF, C12orf75, FZD2, SLC22A3, RAB3D, TCP11L2, NOP53, SUPT4H1, SHOX2, CAMLG, PRKAB1, DTWD1, CHST6, SLC38A2, GPSM3, MRPL15, BBC3, FBN1, ANKRD34A, ZC4H2, PIK3IP1, IGIP, SLC40A1, NPRL2, CAMK1G, WDR47, MORN4, LRP1, ZNF444, OSTF1, WSB1, OSR1, UBE2B, TGFBI, HEATR5B, SLC2A11, CLHC1, CLK1, HINT2, ZNF709, DRC12, PGAP1, RPS11, CAMK2G, TMEM39B, LPCAT4, FBXL20, LAGE3, VIM, HOMER3, AKTIP, MTURN, TBC1D7, ZNF490, ZNF688, DNMT3B, MTSS1, LAMC2, MARF1, PRR5L, ASGR1, ANKHD1, CHCHD2, RMND1, RPL22L1, RPS29, ARGLU1, ALKBH7, BTG1, DBN1, GDPGP1, RBKS, ETV2, GAS6, THAP8, ZNF503, PCDHGA1, IKZF2, CSGALNACT2, HEXIM2, GPN1, ELK3, PLAUR, FGF1, DCUN1D4, COX5B, PMEL, RPL27, CTSK, CHRNE, GMPR2, FKBP1B, FKBP7, ZNF34, TSPAN19, TSSK3, SPATS2, PEAR1, SPOCK1, LMBR1L, MFAP2, STK32A, ANKRD10, KCNMB4, METTL25, ZNHIT3, KRT79, NMRK1, SMPDL3A, SFXN3, MAST1, KLHL28, ITGB8, GDPD1, SLAMF8, ZNF572, MFSD1, MARK1, STEAP1, GET1, ERG28, GPR132, MSN, RASA1, MAPK3, PTPRR, REXO2, FSCN1, RAP2B, NAPG, JUP, SLAIN1, CNIH3, RTBDN, GJA1, DGLUCY, TMEM256, SHFL, IGBP1, UBA52, ISCA1, BORCS6, FAM13A, SLC14A1, CHCHD5, NTHL1, DIXDC1, GRB10, NDUFB5, ROBO1, C17orf75, EIF2B2, TMEM219, MYRF, RHOBTB1, TREM1, GNPDA1, C14orf93, HEXIM1, ENPP1, LDAH, ADAMTS17, TIGD1, CALCOCO1, RPL13, HILPDA, ELMO3, COL6A2, ROBO4, VAMP4, CLMP, WFDC10A, BMP2, CYP2J2, KLHL3, RHBDL1, LTA4H, PEDS1, SMIM7, VMA22, DNAJC19, BTBD8, ZDHHC21, MEX3A, MRPL53, B3GNT3, SH3BGRL2, FAP, RAB2B, SIGIRR, OPRL1, CNTN1, LPIN2, CRTC1, FSD1L, PCGF1, ARMCX2, EDNRA, FAM78A, AUH, SEC31B, PDK4, DNAAF3, IMPA2, MED30, ST8SIA4, PPP1R3G, CARD8, QPCT, CARF, AKAP12, C3orf18, UBAC2, CXCR4, HMGA1, FIG4, NR2F1, GNL1, SLC29A1, CEP85L, HOXB5, RPS6KL1, CRBN, LANCL3, FERMT3, ARHGAP18, TRIM7, MMP11, EPHA7, SETDB2, PLS3, H2BC5, UCN, RNFT2, KLF6, GFAP, LRIG3, PIGF, POLR3GL, RHOJ, XDH, SCN9A, TUBA1A, KLHL26, TRIL, NAPB, N4BP2L1, RPS3A, PLXNC1, PCDHB9, TMEM108, SQOR, PHC1, NFKBIL1, CIART, H1-4, DUSP11, RPL13A, DDTL, LRRK2, PITPNC1, ADAMTS6, ACSM3, TMLHE, SLC4A8, NSMCE1, ATP7A, WASHC3, STARD3NL, VPS28, CORO7, SLC25A27, EFNA3, FGF11, STX7, MEI1, DOCK6, HSF2BP, PLA2G4C, MKS1, PCDHGC5, DHH, CACNB1, C2orf92, PGPEP1, PARP15, PCMTD1, GSDME, GAB1, ZNF449, SLC1A1, H3C10, HSF4, RPL31, ACADM, B3GALT4, NANOS3, AVIL, SLC25A36, IFT43, CRADD, BTN2A2, CLIP4, ACAD10, TEK, LAMA4, CYP27C1, AKR1A1, STC1, PPIL3, TMTC2, GPC2, GLRX, DAP, CELF6, ETV1, SLC25A19, NES, CNTNAP1, H6PD, C1orf21, APCDD1L, TMEM91, CCDC121, TMEM170B, PNPLA6, BATF2, GCKR, DHX40, SLC44A5, SUDS3, HEY1, MARCHF2, RNF112, ETFB, POLI, SERPINF2, PRR16, ZSCAN30, THAP10, DHRS1, ZBED8, KIF7, SENP7, SOCS5, PFDN5, NDRG1, TRIB2, SLC38A9, NLRP12, SLC2A4, YIPF2, SLC5A3, SLC20A1, HSD17B13, COX7C, SEMA4B, HSD17B11, IGDCC4, COMMD6, SDCCAG8, NME3, VSNL1, ARMCX3, AGMO, AARD, CPT1C, SCAMP5, SCG5, TK2, FNDC4, HSCB, GRB7, ZSCAN26, SPMIP4, KHDRBS3, DNAAF11, NR1H3, DUSP6, GLIPR1, GYPC, IL17RE, HOMER2, CYP2R1, USE1, ZNF700, ANKLE1, MICAL2, MSI2, GLCCI1, PXYLP1, LRRC2, ETFBKMT, RALGAPA1, SERPINB5, KLF7, DCAF4L1, TNFRSF10D, ACOT2, FKBP8, ABTB1, ZNF250, MTCL3, MAF1, ATOSB, FAM228B, CCDC24, RAPGEF5, TNFSF15, ACOT8, ABCD4, RPS7, AKR1C1, ZNF512, LRAT, ULK1, MC1R, RGMB, MYZAP, CMTM3, RNF215, DHRS4L2, CD68, ANTXR2, TRPT1, PLEKHH2, CREB3L4, YPEL5, CCNG2, KLHL42, ACYP2, ZG16B, SOX12, VASH2, ZNF333, CPS1, FBXO43, FGD6, GTF2E1, SAMTOR, TSPAN5, NET1, GTPBP3, DYNC2H1, WIPI1, STK16, FAM133A, SLCO1B3, PRKG1, OGT, CBR3, PLIN2, VEGFC, PRRT2, RWDD2A, CLDN14, ARHGAP9, PGLS, C1orf53, ETHE1, SNORC, HECA, SGK1, LGALS1, PLCB1, EFEMP2, ZNF438, GPR87, NHLRC4, IFTAP, GABARAPL2, TMT1B, PTGFR, C6orf141, MMP19, TRADD, LURAP1L, RADX, ZNF846, PPP2R2C, POLR3G, PRORP, PMAIP1, CLSTN3, ASB1, DYNC2LI1, ST6GAL1, ZNF600, RBMS3, POLD4, PTGES3L, CLDN12, LTBP1, KISS1, ZNF358, REX1BD, ITGA10, ING4, CHSY3, JMY, ZNF559-ZNF177, MOB3C, MGST2, OSGEP, TMSB10, HIKESHI, RGS17, SERF2, ANKRD37, GPR146, EID1, COMMD3, KLC4, PDCD4, FAM162A, ATG16L2, CCDC17, HDDC3, MBOAT2, PECAM1, RAP1GAP2, SKAP2, ZHX1-C8orf76, SELENOW, STX10, TSPAN6, GNPTAB, TRABD2A, LDHD, ACSS3, PSENEN, MANSC1, CH25H, AMY2B, ZC2HC1A, HSD17B3, TRIQK, TMEM44, PJA2, MTMR4, TMEM216, RPS27A, PPFIA2, UXT, ZNF443, ZMAT5, MTMR8, ZNF558, FCHO1, CLEC2D, RPL34, APPL2, HNMT, MLLT11, PPP1R21, RNF122, TSGA10IP, TRMT1, ZNF345, TTC21A, IER2, AMN1, CFAP45, ARHGAP27, PIP4P1, CITED2, ZMYM3, PGF, ADAM8, BACH1, EXTL2, SEPSECS, ZMYM2, H4C3, DGCR6L, SPAG4, FAM167B, GPR83, DALRD3, C9orf72, SNAP23, PBX3, UBE2D1, ASB12, ANXA6, OTUD1, NAGS, ACTR6, NCF2, SDC3, TMEM62, EIF4A2, ARAP3, LRRC34, PRDM1, GUCA1B, TLR9, MORN3, MTRF1, RTKN, ERRFI1, GM2A, SLC2A12, SMG6, DYNC1I1, MRPL42, SLITRK1, ENO2, LDAF1, MOCS1, TSPAN1, GSTZ1, RPL35A, WDR41, RPL39L, ARMCX1, SPEG, SERTAD3, DOCK10, IGF2BP3, SUCLG1, SERPINI1, CHRNB1, PTPRU, PODXL, GADD45GIP1, DMAC1, C3orf62, TSPYL4, MAGEA11, PPM1K, H3-3A, RSAD1, LYG1, PCDHB7, HAO1, FILIP1L, PGM2L1, TMCO6, NEK3, HSDL1, BTBD3, GPR108, MTMR11, ZNF302, ABRACL, SPSB3, EGR4, TRIB1, CSTB, RNF128, IFI27L2, KLHL7, CRYL1, RAB3IP, NEIL1, TPRG1L, TENM3, OR2B6, PAIP2B, GSDMD, LRATD2, ISCU, CUL9, GPRASP1, RPL18A, CLIC1, AKIRIN2, SLC25A26, KLHDC2, HOXD1, ARL14EPL, TSNARE1, RPL37, APBB1, EPB41L4A, BRWD1, SLITRK5, RBBP9, ACP7, NBR1, STING1, HDAC5, TMEM254, CRYZ, RPS14, TOMM34, GALK2, MARCHF9, PELI1, YPEL3, HSPA13, GSDMC, TBCK, CHMP1B, HSD17B7, SLC35A1, PAPPA, SLC27A5, MCL1, NEDD8, H2AC25, CFAP68, C2orf68, ICAM5, ARG2, NAP1L3, FCHSD1, PCMTD2, C19orf53, SNCAIP, NUDT4, DDO, SLC24A1, RBX1, RIN2, EML6, CREBL2, APH1B, NOP10, P4HA3, SH2D2A, ISYNA1, ADAMTSL1, FAM131A, CCDC191, FCGRT, AGO4, HMCN1, IVNS1ABP, RAB11B, PRKG2, FAM227B, SASH1, FRY, ZFP36L1, SAMD13, PNP, CAPG, DUSP1, STON1, MPP4, H1-2, SLC2A3, H4C8, RFX3, VKORC1, TP53I3, MYH15, CDKN1C, H2BC17, TMEM14A, HACL1, SIGLEC15, TMCC3, ZBTB20, MXD1, B4GALT6, DNTTIP1, KLF9, RIC8B, KPNA7, PDGFB, TNC, THEMIS2, SCO2, UBXN1, SLC38A5, BRICD5, FBXW9, MDP1, NREP, DSCAM, ATP5PO, CRYAB, ACOT13, USP30, DGKA, GEMIN2, MT1X, SUPT7L, MPPE1, YPEL4, ZNF18, LEAP2, LSM4, FEZ2, MEIS1, KDM3A, IFT172, SLC12A6, TCAIM, EMB, AFF3, HOXB6, MPV17, RABAC1, RTN4, LRIT3, C12orf76, STAT2, TXNDC9, RNF146, BORCS5, ABHD14A, PXDN, PTPRB, ZNF257, RBL2, FOXP1, PNRC1, MMP10, CCNL1, COL9A3, TRAPPC5, IFI44, RNF217, DNAJB1, DPYSL3, PLCH2, ARL2, GPR37, MAML3, RSRP1, RHEBL1, BABAM1, LRP2BP, ZNF235, LETMD1, UBE2E1, ERBB3, MPLKIP, SRPX, TMEM35B, RNASEH2A, ISG20, SCUBE3, DSC2, POPDC3, CREBRF, GGT7, ZFYVE19, ACSF2, GPR35, FBXO8, SEZ6L2, PCDHB16, BMERB1, BKGD, CFAP44, TNRC6B, MGP, NDUFB7, POLR2K, PDE1C, BCL11A, NUMB, CFAP58, SF3B5, ZSWIM7, ZFP90, POU3F2, MYL6B, COX7A2L, MEIOC, ADAMTS1, ITGA5, TPT1, PAOX, CCDC14, PLEKHO2, ZNF181, ZNF185, ODAD2, PER1, USP51, POLR1H, GPR162, H2BC12, PKIG, SUOX, FKBPL, CCDC39, RPL29, ANGPTL4, NBDY, DTNA, LMNTD2, MREG, PCDHB5, HS6ST3, BBS2, TPM4, LAPTM4A, BRME1, TWF2, GPX1, GABARAPL1, SMIM14, SHC4, LZTS3, FRAT1, ASB3, TP53INP1, IL33R, RAB33B, STEAP2, WDR83OS, CGRRF1, TRPC1, ATP6V1G2, HMGA2, CFAP251, ENPP4, ITGA2, CASP10, RORA, CRELD1, MATCAP1, IFI6, BTG3, MIF4GD, DDIT4L, ADGRB3, RPL15, CPVL, LSP1, INPP5K, MVB12A, VPS41, SHC3, STEAP3, RPA3, ZNF219, PAPOLG, IFI44L, ANKRD29, HPS4, KRT15, DNAAF4, VAT1, EIF1B, C11orf91, SLC27A1, GPSM1, FRMD4A, SMIM29, RGS3, ZCCHC18, ZNF521, MARCHF8, GALM, H2BC11, L3MBTL3, MAST4, ANKRA2, RNF182, TSPAN13, PIERCE2, PRG2, ZNF804A, CCDC146, CFAP418, GALC, FCHO2, PEX5L, NPHP1, RPS21, TIMP1, CEP162, TAF7, GPR137B, USP53, VIPAS39, JAZF1, LTBP2, PPP1CB, RNF19A, HAS2, ANKDD1A, LBH, PFKFB4, FZD8, RTN2, SMIM8, ENO3, JUND, GASK1A, F11R, NARF, GPR137C, ZMAT1, MMRN2, ASB9, FOXO4, KCNS3, IKBIP, IRF9, RRAGB, TMEM171, CALB1, FAM220A, SUFU, LCTL, KCNK1, PARD6A, TRIM52, CCDC7, PEX39, C18orf54, NT5E, CSAD, GPR173, POC1B, ZFAND6, ALPK1, HACL2, LIN37, TMCC1, RPS15A, TMEM178A, TMEM53, RPLP0, TCEAL1, SLCO4A1, PLTP, KBTBD3, WFDC3, ACP6, TMOD2, MAGEH1, LHPP, PDGFC, LYPD3, INO80B, MARVELD1, PAIP2, C1QTNF3, TRPS1, APOE, CHRDL1, KIF3C, MANEA, H4C9, NR1D1, AP1G2, MDH1, PLOD1, DOCK11, CXCL3, A1BG, BMAL2, CHN2, BABAM2, RGS10, PAK1, CCR10, INSIG2, ZNF799, SOBP, SYCP2L, CBX7, ZGLP1, TRIM36, UQCC6, AMT, INTS6L, MBOAT1, TNFRSF19, PSD4, HVCN1, KLHL24, UBL5, NOTCH4, NPHP3, PLGRKT, NRP2, ZNF564, SH3BGR, DOCK4, ZNF284, CCDC126, WDR59, REM2, WDR45, DBNDD2, ADTRP, HECW2, COQ5, REEP2, MAN1A1, CCR1, ODAD1, OCIAD2, TMEM141, TCP11, TMEM163, CCDC69, GLT8D2, BDH2, SRPX2, S100A13, SPATA7, PLSCR3, COLQ, PI3, AGTRAP, DNASE2, AZIN2, TMBIM4, LZTS2, CFAP20DC, CTHRC1, ECH1, ELL2, CUBN, H2BC21, RNF144B, CCN2, LTN1, HSD3B7, TMEM86A, ESR2, ARMCX6, IL11RA, SCAI, KLHDC1, BBS9, ARRDC2, KLF12, EHD3, KAZALD1, ZNF747, ZNF439, HMOX1, TRIR, TMC7, ABHD8, SOX4, SF3B6, CAMKK1, RAD51B, MPV17L2, EVI2A, SCAMP1, ATP5F1E, AIM2, RAB38, DAB2, ESM1, ROBO3, POLE4, KCNN2, TMEM242, NAPSA, MYPOP, SWT1, PKIB, MRPL34, NDUFA7, TIA1, PARP3, LY6G5C, PTK7, DNAAF9, PTPN22, PLD1, GATD3, PCDHB15, GSX2, TPBG, MYOZ2, UBALD2, PKIA, MMP14, APBB3, LYPLA1, LYL1, PRADC1, MAGEC1, WFS1, MMP2, ANK3, GSTO2, GPR160, C12orf57, PRRT1, ATXN3, TMEM74, MOSMO, LTBP4, G0S2, VEPH1, ANAPC11, COL27A1, TCIM, TMEM231, ZP1, HSPBAP1, MAP3K12, COA3, OXR1, ARHGAP22, MCRIP1, RAC3, B3GNT7, CDK5, ZNF32, SLC2A13, PKN1, LURAP1, TM7SF2, CORO2B, DORIP1, TMEM205, ICA1, KXD1, CFL2, LCA5, TAGLN3, COX6C, LRRC75B, RPLP1, COA1, TMEM150A, PRSS3, TSC22D3, AP3S1, NALF1, CCDC112, HOOK2, MRPS18B, SS18L2, VPS29, FAM161A, ERC2, FAM221A, CKLF, BRSK1, DPY30, GDPD3, SERPINF1, CFAP96, TMEM102, PCSK5, TMEM14C, SYT17, COL6A3, UNC5CL, ZNF133, KYNU, PUS10, CELSR1, MAPT, DLG4, SIRT4, CNOT8, WDR54, WDR19, LRRC28, PLAG1, JUNB, MKRN3, CLDN7, FOXS1, CD59, NRIP3, ZNF627, HINT3, RTN4RL2, ARPC3, UHRF2, STX16, HBP1, ZNF581, PCDHB2, TAOK3, PRR29, SDC1, ETV4, BSCL2, CIAO2A, PCDHB8, FN3K, STN1, COA5, SUMF1, ZSWIM3, GABARAP, HTR7, S100Z, NOXRED1, PRKAR2B, NAT14, SWSAP1, GAB2, ZNF251, COL13A1, NHLRC3, PHETA2, BBS10, TMEM42, ACVR2B, ENG, EEF1E1, ESAM, BST2, SLC18B1, BCAS3, RGCC, ECSCR, KHK, AFMID, ATP5MC2, SEC16B, ANKRD46, POU6F1, PRSS12, LPAR3, DYRK1B, IFT46, RETREG3, E2F7, ST3GAL6, LMBRD1, TUBE1, PRDM8, TGFBR2, CHEK2, ZNF589, BEND5, CYP27B1, DTNB, KCTD2, YPEL1, TUT7, CARD18, LOC728392, POLL, UTS2B, ZNF547, IFFO1, S1PR5, MEX3B, FEZF1, FERMT2, MYO7B, GET3, CALHM5, EPOR, TMEM101, VAMP8, C11orf71, CLEC2B, PARP8, HES7, ARHGAP30, MXI1, LRRIQ3, HSD11B1, ZSCAN9, CITED4, ICAM3, PCDH9, CCDC106, CAPN3, CCDC28A, IFITM2, RNFT1, SVIP, IL31RA, DEPTOR, POLM, AMDHD1, ATG10, GSTA4, KLF2, GSTO1, CCDC50, ZPLD1, ALKBH2, PHF21A, PTGER4, ELAPOR2, SIVA1, TBX6, HSD17B8, SLC25A53, TMEM116, INSC, ATOSA, OOEP, LSM2, GPN3, GLTP, ATRAID, NLRP1, STK17A, CRIPT, PHGDH, HACE1, TEF, PPP1R3B, TMEM187, SRGN, PRDX5, LY96, TRIM69, FBXO27, TUBG2, OCEL1, LOXL1, WDR48, RHOT1, MIMS2, C20orf96, H2AJ, ACBD4, STX8, TOP6BL, MAP3K7CL, FAM117B, PDE6D, OR10A3, VPS26C, CKB, NPDC1, COXFA4, RGL2, TRAPPC9, EDN1, MMAB, VPS9D1, GMFG, CREB5, AMIGO2, ZNF83, SELENOT, DLG3, FES, SNX9, ARHGEF6, SACK1A, BIVM, GRN, VPS8, NR1D2, DUSP22, SWI5, ADRA1B, COMMD1, PCOLCE, VMP1, SPSB1, SNX21, SMIM30, C2orf66, WDFY2, WNT2B, TMEM134, SIRT5, ATG7, TIPE3, TTC32, BFSP1, SIX4, RIPK2, SAMSN1, ZNF763, LPIN1, MGLL, PBX2, TSPAN12, ZNF577, FZD4, USP44, PFN2, GPR85, ATG14, RPS28, FUT8, MAST3, C1D, FGF5, PDLIM3, BEX5, SUPT3H, RPL32, HYAL3, USF3, RPS12, SNX29, TNFSF12, CNPY4, PPT2, TMEM107, ZNF839, SATB1, FAM229A, H2BC15, PGAP2, DNAJC18, ATP8B2, TMEM244, CCDC80, RAB33A, CSRP2, ARHGDIB, CCPG1, PDE2A, STK38L, SNRPD2, ZNF44, BBS4, SERGEF, MAPK13, SALL2, SLC17A5, TFB1M, HMGN4, TCF4, PLAU, MERTK, CSPG4, PLEKHA8, REC8, SPPL3, LRRC49, ZNF397, PLEK2, FAM32A, TIE1, COMMD5, DBP, CRYGS, EPHX4, SULT1B1, SNED1, RARB, GHDC, CPED1, MEAF6, ZSCAN18, TMEM71, MPG, CACNB3, HMGN3, AOX1, ANKRD44, IP6K2, SAXO6, C11orf96, INTU, YPEL2, STAMBP, MVK, NECAP2, CXXC4, MEX3C, LAPTM5, ZDHHC17, H2AC6, SMCO2, RNF181, CASP9, LIPT1, KCNJ15, UGT2B7, ITPR1, TSPOAP1, PCSK4, MAP2K5, CDK17, RAPGEF3, THAP2, RNF44, ZHX2, CCDC28B, RNF7, CCDC62

Column: 13058_2015_616_MOESM2_ESM.xlsx-H_Estrogen-symbols
Genes (243): PLCD1, LDLR, AP1M1, MMP7, SERPINB5, PIK3C2G, PRKCH, STAT5A, AKT2, REL, COL7A1, CDH3, NFYC, E2F1, SMARCA2, ELK1, NFYA, COL4A4, SNAI3, PLCH2, MAPK9, SRC, STAT1, CTNNA3, ACKR5, PLCB3, SMARCB1, MMP20, ZEB2, STRN, BRAF, NRIP1, EP300, BMP7, PRKCQ, SMARCD3, COL4A1, PIK3R3, SAFB, AP1S2, HSPB2, ARAF, COL4A2, CTNNA1, NCOA3, PRKCG, STRIP2, SNAI1, GRB2, CSN2, CAV2, GJB1, VEGFB, EGF, RARG, PIK3R4, IKBKE, BCL2L1, NCOR2, SAFB2, PIK3CA, NFYB, MMP8, EGFR, NOS1, RELB, PLCG2, CARM1, COL4A3, CTNNA2, ESR2, STAT3, FGFR3, ADAM17, PRKCB, AREG, ATF2, NFKBIA, VEGFA, SP1, ITGA2, SMARCAL1, IGF1, NFKB2, JUN, PRKACB, CTNND1, FGF10, RAF1, MMP11, RELA, PRKCE, PRKCI, SMARCA1, VEGFC, MMP25, SMARCD2, NCOA1, CDH1, MAPK3, CD44, EMILIN1, ESRRA, AKT3, FGFR4, PIK3R5, PRL, HDAC4, IKBKB, PRKCZ, ESRRG, PRKCD, SMARCA5, MMP12, LAMA5, HSP90AB1, MAPK8, CREBBP, AKT1, KRAS, NEDD8, PLCD3, PIK3CD, MMP24, PLCXD1, MAPK11, MMP10, FOS, EBAG9, NCOA2, PLCG1, RARB, UCP3, SMARCD1, MAPK14, IL6, E2F2, MMP19, EMILIN2, ESR1, FGFR2, CTNND2, MMP15, PIK3C3, TGFB1, MTA3, GSK3B, SHC4, STRN4, MAPK12, AP1B1, PLCXD2, STRIP1, NCOR1, UCP2, PIK3CB, PLCZ1, HSP90AA1, MMP21, MMP9, MED1, STAT5B, MMP16, PELP1, CAV3, EREG, PIK3CG, PLCD4, NFKB1, TGFA, NOS2, RARA, MYBBP1A, CTNNAL1, PRKACA, PLCH1, PLCB1, UCP1, TWIST2, PIK3R2, NR0B2, GPER1, TWIST1, CCND1, MAPK10, SERPINB6, IKBKG, HSPB3, AP1G1, FGFR1, SHC3, AP1S3, SAP30, PRKCA, SERPINB7, AP1M2, PIK3R6, SMARCA4, MAPK7, SHC1, MMP14, MMP27, NOS3, PIK3C2B, MAPK1, MMP26, PRMT1, SHC2, PLCB4, SMARCC2, BTC, MMP1, ESRRB, MMP28, HSPB1, PIK3C2A, EMILIN3, MMP3, CTNNBIP1, MMP2, BCL2, SMARCE1, SMARCC1, SNAI2, PLCE1, TIMP2, COL4A5, OCLN, NRAS, MMP13, MMP17, ATF1, PLCXD3, CAV1, HBEGF, AP1S1, PIK3R1, STRN3, PLCB2, PRKACG, SNRK, DDX5, HSPD1

Column: 13058_2015_616_MOESM5_ESM.xlsx-A_Co-culture_human-Unnamed_0
Genes (284): ZFP36, MAP3K8, RAET1L, MIA2, CXCR6, ANKHD1-EIF4EBP3, MTHFS, CFB, BATF2, ZNF571, SERINC4, PLEKHA4, NPY4R, CDKL3, GAGE10, RBP7, CXCL3, C15orf40, PLSCR3, F2RL3, PSMC1, TMEM88, SOD2, ATP6V1G2, AKR7L, FAM156A, TEKT2, NMRK1, TNFRSF9, RBP1, FILIP1L, TNF, VAMP1, LST1, PRR22, RPS26, C18orf32, PALM2AKAP2, PRSS37, ABCC9, DNAAF4, LRRC75B, CRYBB2, TRNP1, PTGS2, PPP1R15A, EGR4, GBP5, ZNF610, ICAM1, C5AR1, GNG8, GRK4, WBP1, MEIS3, PRPS1L1, RND1, ZBTB26, LRRC69, DRC10, KLK14, EEF1E1, ARC, TMEM185A, ATP2A1, EGR1, PPP4R4, PLA2G4A, SYCP2L, VAX2, UFSP1, VPS53, NTMT1, CCL24, TAPBPL, FNDC8, FAM43A, BEST3, JUN, SCLY, H2AC12, FERMT3, TNXB, APCS, PLA2G4C, APOE, MYCBP, CXCL11, SH3TC1, KRT17, ABLIM2, LAT2, ZCCHC12, CCL5, ERAS, CITED4, BSCL2, NGF, NOXRED1, HPGD, GBP7, IL1A, NCOA7, TARS3, CMTM1, CCDC116, CPT1B, ATP2C2, MILR1, NBL1, SGK3, SEBOX, NAPSA, LYG1, NPIPB6, PLA2G1B, KCNE5, OR2AG2, PMF1, TM4SF19, TNFAIP3, IL1RN, ZSCAN2, RAB43, PROZ, UPK2, TMEM190, RFPL1, H4C2, CREB5, RBP5, BIRC3, OTUD1, SLC45A2, HARBI1, PABIR3, DENND10, MSH5, PILRB, TICAM2, NOCT, RFPL4A, ADA, NFKBIA, NUDT8, TIPRL, ESR1, KRT20, CFAP210, NNAT, DYNLT2, STPG3, ANKRD7, NUAK2, HOXA13, OVGP1, DHRS2, IL24, CNFN, CXCL8, CPLX1, IL7, ZNF836, WNT2B, FXYD7, ZNG1F, KCNIP2, VSTM5, IFNL3, BLID, TNFAIP2, PLA2G10, WDR31, CTRC, CXCL2, RBPMS2, SPMIP6, PTTG2, ANG, H3C1, ATF3, CFAP119, PFKFB1, LUC7L2, CSF3, P2RX5, NEURL3, FCER1G, SPATA24, ITGB7, GBP4, TRAM1L1, FREY1, KLRC2, HAND1, SUN3, PTPRCAP, GAL3ST2, TNNI3K, ARMCX5-GPRASP2, LY6G5C, H4C8, CFAP141, PATL2, ATP5MGL, MPP4, TLDC2, RABL2B, TTC9B, EGR3, HBD, HOXC6, EIF4EBP3, ZNF829, AXIN2, CEBPD, TROAP, KRT34, IFNL1, SPATA25, QRFP, CD83, EGR2, ZNF547, TRAF1, NLRC4, ZNF695, YJEFN3, CYP1A1, SCAND3, KLRC4, CH25H, H2AC6, CXCL1, BBC3, ZNF425, CATSPERH, WFDC2, CLBA1, HSD17B14, H2BC18, MINDY4, TRIM34, PMCH, AARSD1, FAM133B, PCDHGC3, ATRNL1, SPATA4, LSMEM1, VMAC, APOBEC3F, CLPSL2, SDC4, CCL20, ICOSLG, MAK, APOBEC3D, FOS, IFNL2, GKN2, LRRC39, ABHD12B, EDN1, H2BC3, ZSCAN31, NOSTRIN, MBLAC1, OMP, SYCE2, CXCL10, BEX2, TNFRSF18, CD24, KLHL23, SLC27A5, RDH5, PPP1R2B, C11orf96, PDZD7, MYO18A, RPS27, ITGB1BP2, NR4A1
